Paper: PMC3296722 (part 2 of 2)
Gene lists read by software from the paper's tables and supplementary files (Rummagene). Names were converted to human gene symbols, whatever the organism studied; row order is not kept.

Column: pone.0032481.s015.xlsx-Sheet1_Markers-Unnamed_6
Genes (55): TFPI2, COL3A1, MED10, ZDHHC1, CSDC2, FAP, C1R, WWP2, ZNF398, FLOT2, RHOB, PLSCR3, MCM2, PCED1A, GSTT1, YIF1A, ANXA8L1, COL2A1, UQCR11, IRF1, EVA1B, SPOCK3, DDX54, CDAN1, GCDH, POMT1, RRM2, KRT19, ELL3, DHX34, CTSS, TMEM119, MKNK2, SERPINF1, FN1, PEF1, SPARCL1, CEBPD, TMEM101, GNG11, ADPRS, IFI6, MARCKSL1, SLC37A3, FAM20C, LTBP4, RCAN1, HPX, PIK3IP1, MAP2K3, POSTN, SLC35G6, COL1A1, PCSK7, CEP76

Column: pone.0032481.s015.xlsx-Sheet1_Markers-Unnamed_11
Genes (32): MBP, ARL6IP1, CHGA, FGF1, KBTBD4, EDN1, ANTXR2, DBI, TMEM205, PCYT1A, SCD, JCHAIN, SUZ12, FAM13A, GLIPR1, GNB4, IL1B, UROS, DAPP1, DRAP1, SLC40A1, AQP3, NQO1, TC2N, FTL, WDR59, BMP2, FABP5, ALDH1A1, PLPP3, PEX11A, FABP3

Column: pone.0032481.s015.xlsx-Sheet1_Markers-Unnamed_16
Genes (13): ANXA8L1, IFI6, PIK3IP1, RHOB, SPARCL1, HPX, RCAN1, SLC37A3, PLSCR3, TFPI2, GNG11, FAP, CPLX2

Column: pone.0032481.s015.xlsx-Sheet1_Markers-Unnamed_21
Genes (29): SLC40A1, EDN1, BTG2, ZNF385B, DBI, AQP3, FABP3, CHGA, JCHAIN, LIMK2, SOX4, FZD4, BMP2, FTL, ZNF503, DRAP1, PLIN2, ARL6IP1, PHLDA2, PLPP3, SCD, SUZ12, CXXC1, ANTXR2, GNB4, FABP5, TC2N, PEX11A, NQO1

Column: pone.0032481.s015.xlsx-Sheet1_Markers-Unnamed_26
Genes (63): MED10, GALP, NFKBIB, PCED1A, PHKA2, LTBP4, HPX, MCM2, YIF1A, MARCKSL1, WWP2, STC2, COL2A1, ZNF398, CEBPD, FAP, PEF1, ORMDL3, MCM5, CTSS, DHX34, EFNB3, COL8A1, PCSK7, POMT1, SERPINF1, RCAN1, KRT19, RAB8A, C1R, MKNK2, IRF1, GCDH, DPAGT1, COL1A1, TIMP3, SEC14L1, EVA1B, TMED1, ELL3, TMEM101, UQCR11, SPP1, ANXA8L1, CDAN1, ARVCF, CEP76, PLSCR3, FAM20C, NOS2, PIK3IP1, FLOT2, ADPRS, DST, SPOCK3, OVGP1, COL3A1, SLC37A3, LUM, PARD6A, SPARCL1, DDX54, RHOB

Column: pone.0032481.s015.xlsx-Sheet1_Markers-Unnamed_31
Genes (27): PLIN2, AQP3, PCYOX1, ZNF385B, IL1A, ARRDC3, DDIT4, TXNIP, TGFBR3, ID2, NDRG1, IER3, NQO1, CXCL5, ACSL4, RND1, ZFP36L1, VSTM2L, CXCL2, C2CD4A, FTL, FAM13A, SOD2, UAP1, EGR1, ARRDC4, TXNRD1

Column: pone.0032481.s015.xlsx-Sheet1_Markers-Unnamed_36
Genes (56): GNB4, TC2N, PHLDA2, GHR, PLPP3, DAPP1, DRAP1, ARL6IP1, NQO1, ACSL1, ANTXR2, WDR59, DGAT2, EDN1, JCHAIN, DBI, SCD, BTG2, UROS, PEX11A, SLC12A2, BEND7, CAT, RXRG, BMP2, PGA5, FABP5, IDH1, FTL, AQP3, TXNRD3, ARIH1, CHGA, SUZ12, SLC40A1, LIMK2, CHD2, CXXC1, FABP3, ACAA1, FZD4, WNT2B, PLIN2, MBP, GLIPR1, TXNRD1, KBTBD4, CEBPA, ALDH1A1, PCYT1A, IL1B, ID2, TGOLN2, ZFAND5, PRKAR2B, TAF9

Column: pone.0032481.s015.xlsx-Sheet1_Markers-Unnamed_41
Genes (39): KBTBD4, BMP2, SUZ12, CXXC1, FABP5, ACSL1, ADAMTS9, AQP3, VSTM2L, DRAP1, ARIH1, PLPP3, ARL6IP1, FABP3, FTL, WDR59, DBI, GNB4, CAT, UROS, ACAA1, LIMK2, MBP, NQO1, TC2N, PCYT1A, SLC40A1, PRKAR2B, ID2, SCD, CHGA, EDN1, TXNRD3, JCHAIN, CEBPA, ANTXR2, FZD4, ZFAND5, WNT2B

Column: pone.0032481.s015.xlsx-Sheet1_Markers-Unnamed_46
Genes (37): LIMK2, GNB4, MBP, PRKAR2B, SCD, SLC40A1, EDN1, FABP3, ID2, PLPP3, ACSL1, TC2N, PCYT1A, BMP2, UROS, NQO1, FTL, DRAP1, WNT2B, KBTBD4, JCHAIN, ZFAND5, FZD4, TXNRD3, SUZ12, ACAA1, WDR59, ANTXR2, CHGA, CAT, CEBPA, ARL6IP1, CXXC1, FABP5, ARIH1, AQP3, DBI

Column: pone.0032481.s015.xlsx-Sheet1_Markers-Unnamed_51
Genes (48): LXN, CYP4B1, MVP, SMC5, OXCT1, HSPB6, LIMCH1, HPX, UQCR11, FBXW9, MICAL1, DPP4, MKNK2, FAM20C, PIK3IP1, MARCKSL1, DDX54, COL3A1, LETMD1, LGALS1, ARVCF, DHX34, SORBS3, CDAN1, ARL2, GUCD1, S100A2, AURKA, AVPI1, DST, ASAP3, SPOCK3, YIF1A, PEF1, MCRS1, MED10, CEP76, PCOLCE, PARD6A, FAP, COL1A1, ARF3, GSN, TLN1, TMEM9, TMEM119, ECM2, FLOT2

Column: pone.0032481.s015.xlsx-Sheet1_Markers-Unnamed_56
Genes (35): RHOB, MARCKSL1, CLIC1, CYP4B1, DPP4, ASAP3, IFI6, COL1A1, RCAN1, GUCD1, TFPI2, RCN1, SMTNL2, ASPN, EMP3, SEC14L1, ANXA8L1, CAV1, CRIP2, EZR, FAP, FN1, COL3A1, EVA1B, POSTN, IFI30, SLC37A3, MFAP2, SERPINF1, COL8A1, GNG11, DHX34, FLOT2, CALM2, TMEM119

Column: pone.0032481.s015.xlsx-Sheet1_Markers-Unnamed_61
Genes (30): RCAN1, RRM2, EMP3, PHKA2, CLIC1, DPP4, FAP, CALM2, MFAP2, RCN1, ASPN, FN1, MPZ, IFI6, MICAL1, DHX34, SERPINF1, GNG11, YIF1A, TFPI2, COL3A1, POSTN, RHOB, GUCD1, ANXA8L1, ELN, ASAP3, SLC37A3, LRRC59, HPX

Column: pone.0032481.s015.xlsx-Sheet1_Markers-Unnamed_66
Genes (22): FN1, RCN1, ASAP3, COL3A1, GNG11, IFI6, MFAP2, EMP3, TFPI2, ASPN, POSTN, FAP, CALM2, ANXA8L1, GUCD1, RHOB, SERPINF1, DPP4, SLC37A3, DHX34, RCAN1, CLIC1

Column: pone.0032481.s008.xlsx-Sheet_1_-Transcripts_1_000_RFU-Symbol
Caption: and fully differentiated cells are discussed in details in file S1 and reported in **file S3**  Results of functional analysis of genes highly expressed in both MSC prior differentiation. The excel sheet presents 6 sheets: “Sheet 1 -Transcripts >1,000 RFU” list of genes expressed with a Relative Fluorescence Units >1,000 (≥ to the signal of GAPDH) in our microarray; “Sheet 2 - Funct chart >1000 RFU” functional chart analysis results from DAVID of genes expressed with a Relative Fluorescence Units >1,000; “Sheet 3-Funct cluster >1000 RFU” functional cluster analysis results from DAVID of genes expressed with a Relative Fluorescence Units >1,000; “Sheet 4 Funct chart >10000RFU” functional chart analysis results from DAVID of genes expressed with a Relative Fluorescence Units >10,000; “Sheet 5 Funct cluster >10000RFU” functional cluster analysis results from DAVID of genes expressed with a Relative Fluorescence Units >10,000; “Sheet 6 IPA Pathway >10000RFU” depiction of the “Intrinsic Prothrombin Activation Pathway” from Ingenuity Pathway Analysis.(XLSX)  Click here for additional data file
Genes (831): FAM171A1, C1QTNF2, SHANK2, RPS14, UQCR11, SIX6, ARSA, DAZAP2, NEK7, MAP2K3, WLS, CNR1, LDLRAD1, BAG6, ATP5F1A, SAMD14, KREMEN1, SCN1B, SPAG8, RPS20, LAMC1, MAPK8IP3, LLPH, SQSTM1, RUNDC3A, NUDT18, TCF3, GAP43, CSNK2A2, RERE, FAR1, SUPT16H, OXTR, TMEM101, HDLBP, SLC26A11, CARD10, WDR90, CDKN2B, MKNK2, F12, RPL28, PPFIA3, CHD4, CDC123, FOLR1, MVB12B, ATF7, SPARC, IRF2BP2, UVRAG, MFGE8, SZRD1, ADIPOQ, HTRA1, CYB5R1, UAP1L1, BGN, TMEM259, ZFTRAF1, NAA10, TSPOAP1, OBSL1, SART1, MCM7, SHF, SLC60A1, DCBLD2, GATA3, CXCR4, SF3B2, MASP1, ACSF2, ZBTB41, UBC, FGD3, STAT5B, PCBP1, LAMC3, WNT9A, ST6GAL1, RPL10, EIF3H, MRFAP1, KLF1, GBGT1, TMEM167A, EIF4H, C1GALT1, KCTD10, STX1A, SEC14L2, COXFA4L2, VPS39, RSPO1, LSM7, CCDC51, RAB4B, FLNA, RPH3AL, GAST, SMTNL2, SIGIRR, ZBTB4, EPCAM, ARFGAP3, TRIAP1, ADAMTS8, RARA, SLC12A3, IGFBP2, MC1R, IL6, PML, NSMAF, VIM, PTPRR, UBE2L3, HNRNPUL1, LRPAP1, DRAP1, XPO6, MEIS3, ARVCF, AKR1D1, PPP6R3, AGMAT, PTPRF, DCN, FLOT2, PPP5C, CAPN10, MYL2, ALKBH5, ST7, UNC13C, CAPRIN1, THEMIS2, MSL1, CACNA2D4, MCC, POLR3GL, ACACA, CRYBG2, ZNF34, CLPTM1, CRCP, H2BC5, BEX5, AGPAT2, COL6A1, PDGFRB, MUTYH, ANKRD2, RPL38, FDXR, ID3, HYPK, UNK, TBK1, GPS1, KIF25, RNF7, GABRP, TEAD1, TENT5C, RPLP1, TMSB4X, ARPC2, MRPL11, PRPSAP2, DCTN1, S100A6, PPP1R18, RBBP7, MYH7, ACOX3, AAK1, STMN4, TMEM45B, ENTPD6, TNK1, RPS16, SLC35A2, HSF2BP, AFF3, CTBS, SLC5A2, ZHX3, QTGAL, DYSF, FADS2, TMEM186, IL18BP, RAMP2, ITIH3, EPHA10, FAM20C, CSAD, ZNF750, SEC11C, TMT1A, PDE9A, NSD3, IRF5, CST3, NUDT1, ZMYM3, IFT140, OSR1, PCYT1A, HMG20B, UBA1, CHRD, NHP2, BATF2, PHF1, RAB34, RPSA, LTBP4, EHD2, SURF4, MRPS26, MAK16, PDHA1, CHIC2, GPX1, PDCD2L, ELK3, TLE2, CASP2, PLEKHJ1, RAN, TEF, RECQL4, TRRAP, DCUN1D2, LMF1, TAP2, MPO, NDUFAF5, CDH13, APIP, NANS, HNRNPD, EPO, MICOS13, CENPM, GRHPR, RPL34, SAT1, NCF2, GRPEL1, GCDH, NCF1, CELSR1, CHD1, USP36, P4HA2, PLA2G3, PDE8A, MRPL37, XKR9, BTD, RPS3, HSP90AB1, STX10, API5, AVP, SUB1, NRXN2, BORCS6, MATN1, TRA2A, SDE2, CC2D1A, PPP2R2D, DLX3, NME4, TMCO4, FNBP1, PDCD4, PITHD1, MYLK, RPS15A, RCAN3, VPS13D, VANGL1, PTK7, BTBD7, ZBED5, TPI1, R3HDM4, ZNFX1, LSM3, CHPF, GOLGA2, RNASEH2A, MMP2, COX6B1, TMEM132A, DDX49, RSRP1, THRB, SLC25A22, CAPN6, ADAP1, CCAR2, FLRT2, CRIP2, AIMP2, DPP6, HSD11B1, AAMDC, TBC1D22A, UBA52, NEU1, COL16A1, DCXR, ADRB1, KLHDC8A, RIT1, SEC31A, ADAMTS9, UQCRH, ACTC1, TIPE3, CSRNP1, TPM2, SPSB1, RPL17, HDHD5, SNAPIN, SEC31B, GRHL1, VAMP2, ITPR3, ARL8A, KDM4B, HAGHL, P3H3, RPL22, RPL41, AQP2, POLD4, NCAM1, CEBPD, FIS1, BIRC3, ACYP1, RTL8C, EPHX2, SLC25A11, TUBA1C, HSPA9, CDKN1A, ZNF324, CRELD1, CD55, CIRBP, SYVN1, PGA3, ACOT9, CUL7, EIF2S2, SLC1A5, SF3B5, NTMT1, ARF3, COL1A1, DUSP18, FARP1, MUS81, SF3B6, SNX15, ELL3, POMT1, HTR7, SLC26A6, LYSMD1, CAMK2N1, MMP11, LRRC28, AGRN, PCED1A, ARIH2, TCF7L1, CALM3, CXCL12, SRSF10, FBXO44, HIPK2, CALR3, CALD1, DUS1L, HNRNPAB, STX18, PRPS2, GYS1, RABGAP1, NKIRAS1, COL8A1, DDAH1, PPP1R14B, CHTF18, PUF60, PRRG2, PDLIM1, SLC7A4, FAM53B, OGDH, RPS8, MTNR1A, BCL2L1, RABAC1, CUTA, ADCY6, NDRG1, TP53BP1, RPL37A, BBC3, NUPR1, PEF1, BET1L, CTSK, STAT6, HCRTR1, PI4K2A, BAK1, PACSIN2, AEN, TUT1, CCNL2, DAPK3, SIGLEC8, PPARG, COX4I1, CUL3, ITFG2, PTBP1, TMX1, YIF1A, CEP135, PHOSPHO1, TC2N, TPCN2, BPIFA2, POLD1, NUDT5, UCKL1, EVA1B, RPLP0, COL5A1, RAP1GDS1, PFN1, MAN1B1, FNDC4, RANBP3, LRWD1, DOLK, GDPD5, EDC4, PROCR, SLC4A4, LIMS2, ALDH16A1, B4GALNT1, PGRMC2, HBZ, MBP, TFPT, CBY1, TENT5B, POLR2C, RNF220, FGFRL1, NEUROD1, CSF1R, CD59, METTL25B, ERBB2, CALCB, ADSS2, SPINT2, B3GLCT, LIF, CNP, DELE1, RPL7, CES1, CNIH4, NDN, NFKBIA, PER1, BIN3, TMED2, HRAS, FABP4, MRTFA, ERLIN2, SLC4A9, LASP1, NAPSA, COL3A1, ELOC, MTA1, WFDC2, ATXN7L2, EEF2, GINS2, FDPS, SLC30A9, SLC33A2, NRAP, CNBP, ZFYVE21, SEMA4F, ADORA2A, GAPDH, BUD31, FES, NMT1, ARL6IP6, ZNF609, DPAGT1, HAO1, SYNGR1, S100A14, RPS18, ERG, ANKS1B, DZIP3, HDAC7, TIMM10B, ZFPL1, LRP1, SLC46A1, KLHL32, RPS2, ATP6V0A1, POLE3, A4GALT, AK1, GSE1, MXRA5, TBL1X, MPDZ, ZNF24, ACTN1, FUT8, SRC, IFNB1, MYL5, NXNL2, NOB1, TFR2, NRF1, PAK4, FGFR3, DUSP28, DDX54, CAPN15, TFIP11, ERAL1, SFXN5, MAPKAPK3, MCM2, SLC52A1, WDR24, ETS2, SLC5A5, GRK6, AMOTL2, SHB, GANAB, NUDT16L1, CTC1, POLM, ANTKMT, TTR, GGT5, TUBB, ASNSD1, PCSK2, ADORA3, SLC25A28, PLVAP, COQ7, CHCHD10, MED10, RNF170, IPO9, CTSC, CSDC2, SLA, EIF6, USF2, MMAB, CHMP1B, COL2A1, IL2RA, PDCD11, TXNIP, BAALC, NUDT22, FLAD1, GPAA1, APBB1, TTLL12, INHBB, MON1A, IPO13, VAMP8, HLA-A, PRNP, ZYG11B, RRP9, RPL31, RAD23A, PRPF40B, RBSN, KCTD2, OR1M1, CD63, CEBPB, CYC1, ZNF703, DNAJA4, CNST, SNAPC2, PALM2AKAP2, ACTL7B, CLDN3, MCAM, EHHADH, PTAFR, MAFG, COX7A2L, FLT1, ATP6V0E2, IL10, SGSM3, STK11, COL1A2, LAMB1, GZMB, GPAT3, RRP36, NOTCH4, HSDL2, DLX5, PLSCR3, SOX6, GGT1, FLVCR2, CTSB, STOM, DST, EGLN2, SMIM12, GLIPR2, FN1, WDR59, SPICE1, CTSD, RB1CC1, MED26, KCNK3, MAPK8IP1, POLR3C, CELSR2, CD81, PRPF4, S100A1, AKAP12, VARS1, MCOLN1, TOM1, OTC, TM2D2, CLDN1, TIMM17B, COL24A1, RIPOR2, SMG9, UBALD2, RABGGTA, ADGRG1, CDC42SE1, UBE2H, SORBS1, SERINC1, RNF185, ZMYND8, NCLN, PEMT, LONP2, SDC3, ARHGEF6, MARCKSL1, PKM, PTGFRN, THUMPD3, CDAN1, COL5A2, ADCK5, DOLPP1, NUP50, SUPT5H, SLC12A7, BRD9, MARK2, UBE2J1, PLEKHG3, MEF2D, PICK1, AGPAT1, ABCA7, ANTXR2, DENND1C, ZNF503, TMEM62, PXDN, NUP88, FASN, CRELD2, PYGL, SLC19A1, MFSD11, KCNK13, NAV2, LIPE, JPT1, ZNF691, TGOLN2, DNAJC5, NUBP2, AVPR2, EVI5L, PREB, TSPAN3, TDP2, IDE, GPN2, LRRC51, HS6ST2, GLUL, CSTF2, TRIM41, SRRM2, MOB3C, VAPB, HDAC2, RAB2A, SHC1, TGFBR2, MYH9, PRPF19, KIF21A, DPCD, DTNB, H4C12, PCBP2, PDCD7, RPL7A, ATP6AP1, RABEP2, ZFAND2A, FGF9, ARHGEF7, KIAA1614, USP5, ACTG1, GUCD1, SPIDR, CD74, RALGDS, KIAA0319L, TCIRG1, BSDC1, DNTTIP2, PSMD13, MPND, KCNN4, KIF3B, NMNAT3, MCM5, GPR162, ANGEL1, ARFIP1, EEF1G, TMEM86A, DCAKD, USP30, ZNF771, UBXN11, HSPA1B, LONP1, KMT5B, GMPPA, TRPV2, TMEM161A, ARL8B, TEX264, SDC1, TRAF4, PDX1, FXR2, FTL, B4GALT1, INTS1, BRD8, ACP1, TMSB10, TYW1, SELENOS, CAMP, ILKAP, PPP6R1, CSRP3, FASTKD4, MAPKBP1, MXD3, PSD, POU2F3, NECAP2, ST3GAL1, RAD51AP1, EEF1A1, SEC24C, RPL18

Column: pone.0032481.s010.xlsx-Sheet1_ASCvBMSC_FDR0_05_p_0_001-Gene_Symbol
Caption: ASC at dd0 with 40 unique annotated genes over-expressed in ASC vs. BMSC (see **file S5**)  Results of functional analysis of genes differentially expressed in BMSC and ASC prior differentiations. The excel file contains 9 sheets: “Sheet 1 ASC vs BMSC FDR0.05 p<0.001” complete list of DEG between BMSC and ASC prior differentiation; “Sheet 2 Funct chart DEG>ASC” functional chart analysis results from DAVID of genes more expressed in ASC vs. BMSC; “Sheet 3 Funct cluster DEG>ASC” functional cluster analysis results from DAVID of genes more expressed in ASC vs. BMSC; “Sheet 4 IPA Func DEG>ASC vs BMSC” functional analysis results from Ingenuity Pathway Analysis of genes more expressed in ASC vs. BMSC; “Sheet 5 Effect funct DEG>ASC” effect on function analysis results from Ingenuity Pathway Analysis of genes more expressed in ASC vs. BMSC; “Sheet 6 Funct chart DEG>BMSC” functional chart analysis results from DAVID of genes more expressed in BMSC vs. ASC; “Sheet 7 Funct cluster DEG>ASC” functional cluster analysis results from DAVID of genes more expressed in BMSC vs. ASC; “Sheet 8 IPA Func DEG>ASC vs BMSC” functional analysis results from Ingenuity Pathway Analysis of genes more expressed in BMSC vs. ASC; “Sheet 9 Effect funct DEG>ASC” effect on function analysis results from Ingenuity Pathway Analysis of genes more expressed in BMSC vs. ASC.(XLSX)  Click here for additional data file
Genes (59): SELENOM, PEX14, FAM13A, VEGFA, TGFBR3, ARID5A, COL4A1, FAM162A, FNDC3A, SHTN1, C1orf198, MCTP2, RAB18, TMEM61, AGMAT, FN1, PCBD1, REXO2, XPC, PNKD, ARHGEF25, LYVE1, HSBP1, UBE2O, CTSS, ALDH9A1, MPZ, MTHFD1, MYH10, FBLN2, ELN, POSTN, ZNF202, GABARAPL2, DOK4, PTMA, YWHAH, CPLANE2, SPTBN1, DNAJB4, CCNL2, SH3BGR, DNAJC21, GSTA4, LIMCH1, FLNB, ADSS2, MFAP5, LAS1L, CD86, CELF2, UBA1, HMG20B, HMGA1, SPP1, ZNRF1, FOXO1, PTGS1, SFRP2

Column: pone.0032481.s010.xlsx-Sheet_5_Effect_funct_DEG_ASC-Unnamed_1
Genes (11): MYH10, SFRP2, FLNB, FOXO1, TGFBR3, ELN, CD86, PTGS1, COL4A1, POSTN, ARHGEF25
